Gene lists read by software from the paper's tables and supplementary files (Rummagene). Names were converted to human gene symbols, whatever the organism studied; row order is not kept.

Genes (19): RPS24 RPS15 HTR1E RPS29 RPS20 RPS18 RPS27 FAU RPS16 RPS23 RPS17 RPS28 RPS19 RPS25 RPS26 RPS5 RPS13 RPS21 PSMD1
Column: mmc1.docx-0-Sample_No; mmc1.docx-2-sample; mmc1.docx-4-Sample

Paper: PMC12743537
